Source: Rummagene, which extracts columns of genes from supplementary tables. Genes are given as human symbols even where the study used another organism, and not in the table's order.

Genes (158): HOXA6 ZNF692 SMAD2 GSX1 IKZF1 NKX6-2 HOXB7 RAX INSM1 ONECUT2 NOTO SOX10 POU6F2 POU2F3 BARX2 VAX2 DLX6 PRRX1 ZNF341 PLAGL2 SHOX MEIS1 LHX2 TFAP2E ALX3 HOXB2 PITX1 EN2 FOXP3 NR2C1 DPRX HOXB8 MYB MAZ MEOX2 MSX2 GBX2 SRY GFI1 HOXC4 TEAD3 SOX13 RUNX2 TCF7L2 SOX18 MIXL1 NFIX NKX6-3 LHX9 BSX HOXB5 TFAP2A CDX1 MNX1 ISX HOXB6 NFYB KLF14 HIC2 UNCX SOX8 DUX4 TFAP2B ZBTB6 POU3F1 ZNF274 GSX2 FOXH1 TBP NR2F2 NKX2-3 POU3F4 NR2C2 NKX2-4 FIGLA MSX1 RHOXF1 ISL2 HMBOX1 HOXD8 TLX2 HOXD3 HOXB3 HOXA1 VENTX RUNX3 BARX1 GBX1 MXI1 NFIA SOX15 NR1D1 HOXA7 EVX1 HOXD4 POU5F1B LHX5 NKX2-5 PDX1 SOX9 LIN54 HNF4A OTX1 NR4A1 VAX1 NR4A2 NKX2-8 HOXA4 HNF4G MEIS2 MSANTD3 EVX2 EMX1 ZNF354C HOXA10 EN1 RAX2 NR2F1 BARHL2 TCF7 NR1I3 ZNF667 MEIS3 ESX1 FOXC2 MEOX1 LBX2 EMX2 HOXC8 HOXA9 OSR2 RELB TFAP2C ZFP14 FOXC1 POU6F1 POU2F1 SOX4 DLX1 HOXB4 HESX1 GSC2 POU5F1 SOX2 KLF5 VSX1 HOXC10 LHX6 THAP1 RORA HOXA2 HOXA5 NKX6-1 MZF1 PITX3 LBX1 NFATC3 DRGX
Column: pnas.2322692121.sd01.xlsx-intersection_bed_1_2_3-name

Paper: PMC11067048
